Paper: PMC11759952 (part 2 of 4)
Source: Rummagene, which extracts columns of genes from supplementary tables. Genes are given as human symbols even where the study used another organism, and not in the table's order.

Column: 42003_2025_7536_MOESM4_ESM.xlsx-Supplementary_Data_7-Unnamed_2
Genes (1247): STIM1, FOXP2, CCR8, POSTN, NME5, JMY, FRAT1, TRIM36, CYP4F2, P2RX1, RDH5, CCDC82, CLEC4F, UMAD1, SLC26A7, HLF, MANSC4, SLITRK4, FGL1, EMC2, ITGA4, TMEM74, SNX27, NEB, KIF20A, MICALL1, IL13RA2, GRIA4, ERRFI1, LOXL2, SREK1IP1, C2orf72, CDH6, RASD2, CCDC60, RRAS, SOCS3, SLC4A2, MITD1, SLC5A3, FAM89B, FN3KRP, CCDC190, PPIG, NDUFS6, ZCRB1, HYAL4, XPOT, TRIOBP, GPR174, ETV5, ARMH4, CPS1, ASPM, PRKCQ, SLC12A7, GCNT4, STYK1, TACSTD2, SH2B2, KLHDC7A, RNF150, PDGFD, PRKAR2B, ABCB8, SCRN2, CTHRC1, CD6, COL4A4, MEF2C, CPLX1, IGF1R, EEF2K, MCM5, NME9, TFPI, ATG2A, STRA6, CLDN11, OIP5, INSYN1, METTL23, LSS, OGFOD2, EPHA4, HDAC4, JAM2, SLC22A8, CAMK2A, HMMR, DTL, RIOX1, ARVCF, ZNF704, PROC, EPHA1, TIGIT, FARP2, CENPF, STAP2, RBFOX1, CA10, PDCD4, CFAP44, ARHGAP15, EMILIN1, TUB, GCNT3, MLLT3, IFNE, PGC, PPP3CA, PLG, TNRC18, MKRN3, REEP1, TRIM68, SLC5A9, SPNS3, PTPRZ1, SBK2, FCER1A, PNPLA7, MYL2, ZNF217, ITK, RNPEPL1, CREM, APOOL, LYNX1, ANKAR, HS3ST5, LY96, KLK15, CD53, IDO2, SBNO2, ESR2, ADCY8, RETSAT, PTS, SSPN, EIPR1, SLC16A3, C3orf62, DRP2, GPR135, SEMA3C, KCNK2, SPDEF, HEY2, ADGRL4, UPF3A, RPL36A-HNRNPH2, BCAR1, ECHDC2, GDPD2, RPS12, FOXI1, ZNF277, MEI1, TH, KIF4A, G6PD, GRIFIN, TSR3, POPDC1, CLK1, CD84, ANKS1A, RHPN1, ADPRH, NTN1, CD8A, ESPN, MCTP1, MT-CO1, DUSP22, CADM2, SCUBE1, CLCA2, KLHL17, GJB1, SSH1, EVI2B, TSKU, TMEM126A, CFAP70, SGCZ, VAPB, CX3CR1, RPL14, TOMM40, RPL34, QPCT, ZNF783, CRCP, ATP12A, RBIS, MFSD12, TXNDC5, EAF2, WDFY3, TMEM278, GRM5, NFU1, RBM27, MAPKBP1, SSUH2, RAB27B, POLRMT, UBR4, RADX, RPS15A, SUFU, WNT9B, DKK2, SNX33, RNF2, C1QB, LRRN2, RELT, NAXD, F12, CRNN, RNF208, MEIS2, MS4A2, SVOP, SHROOM2, ARHGAP26, MCM3AP, KCNU1, ARFGEF3, CD248, DSCC1, ECRG4, ODAD2, SAMD13, CTSW, H2BC21, SNX8, DOCK5, OR6N2, DUOX2, TNFSF14, CIT, SEPTIN7, SESN3, SLC38A12, KCNC3, ITGB7, HPCAL1, FKBP5, CRELD1, C1orf210, ARHGAP33, PARP8, SACK1D, CHPF, GMNC, KIF15, B3GNT8, KLHL10, A2ML1, REELD1, CYTIP, TMEM132A, XDH, MRC2, HSD17B4, MTMR7, CIDEC, CENPE, SUSD5, ARFRP1, COL5A3, CCDC87, SLC44A4, GFAP, TRAPPC9, IQANK1, TRPC6, HJURP, LMNTD1, MYL11, CYP7A1, JAZF1, MXD4, RECQL5, LCTL, SNX29, BCL7B, ZER1, XPNPEP2, MTBP, LCA5, STT3A, INPP5J, HS6ST2, ZNF862, SYN2, CLDN2, GATA5, PHETA2, SLC6A11, MAP3K10, NUP210, NID1, ARSL, RPL36AL, TMEM200A, PTCH2, LIPC, PGPEP1L, SERPINA5, ADAM33, ADAMTS7, BTNL9, KCNJ15, SLC22A11, CFAP95, SYT13, GPRC6A, NOL8, SPSB1, EIF5A2, CEBPD, IPO11, BCAS1, PSMD10, IL17C, DNAJC5, USP20, CTSB, MMRN1, NDRG4, INSRR, PIP5K1C, ZCCHC14, MCMDC2, CFAP210, BSN, PITPNM1, TSPYL1, C3, SCLT1, HMX2, PTBP2, TXN, SNAPC5, SHANK2, REDIC1, CYB561D1, P2RX4, TMPO, NT5C1A, ADGRL3, CD96, SPINK1, DGKQ, DNAJB4, GPR35, NACA, WNK3, ZNF385D, COL25A1, FBLN7, CEND1, PHLDB3, RBMS3, RPS17, TTK, PCYOX1L, BEND4, NDC80, ZNF32, SZT2, ZNF630, SLCO1B3, CLBA1, SYCE1, HMGXB3, FKBP7, SLC6A6, RTN4RL2, PRRX1, MPND, IL17RB, RNF32, DENND2B, CEL, TMEM176A, RPS27A, SNRPE, IL33R, RPL37, LYVE1, COX16, MYO7B, FANCA, ESF1, LRRC3B, TLL1, CCNF, ASB16, ADAMTSL2, MLXIP, S1PR5, MBOAT1, DZIP1L, TAF7L, NTRK1, NME8, SACK1G, PCDH1, H2AC20, PDK3, GPSM1, FBF1, SLC6A19, ZMYM1, ST3GAL2, TPCN1, IQGAP3, GAK, ACER2, SLAMF6, HES6, RAB11FIP3, ASB11, E2F1, COLGALT2, XKR6, MYCT1, FGFRL1, RPL6, RPS29, C11orf71, RPS23, FYB1, PXDN, PHYH, CLK4, EFCAB3, NREP, KLRB1, MYBPC1, USP2, CDHR5, PTPRC, TRIQK, IL33, IL18, SLC38A4, CLHC1, TRPC4, RIMKLA, L1TD1, MZB1, PPP3CB, MYO9B, DMTN, RARRES2, HES4, DGKD, AK1, LPCAT2, CSMD3, RASL11B, HAL, ADGRB1, IL13, ROR2, MSS51, PRR5, ELF5, USP35, HSPH1, ENDOG, TMPPE, RPL24, EPN1, IFIT2, TAT, SLC25A14, KIF2B, PTOV1, FKBP3, GAA, TK1, MSI1, SPARCL1, LDB2, ITPRID1, EMCN, B3GAT2, LPIN2, SLC6A1, CEACAM20, PPEF2, KCNMA1, ZNF516, PLD5, TNNT3, CD300LB, XKR9, SLC25A39, LRRC73, SRD5A2, GAN, AP1S3, BCL9L, PURB, STK31, ESM1, FGF22, PLSCR3, ITGA11, NUP210L, ADO, SPON2, ATXN1, ALB, SLCO1A2, UBALD2, RET, NDUFV1, KIRREL1, CAMK4, ATAD2, CGRRF1, APLN, DRAP1, HRG, RBM3, ROPN1L, SDC3, RPS3A, TMEM267, IL4R, HLA-DRA, SLC5A8, ZFAND4, FOXP4, CRYL1, SNX30, FCHSD1, NMU, LRRC8B, CAPN15, FAM219A, RFX3, SLC22A7, TPX2, SPOCK1, PFKFB2, MT-CYB, TTLL1, IL1RAPL2, SMAD5, NFIB, SH3BGRL, NEXMIF, PNKP, PLPPR5, ACTA1, EML3, SLC5A2, LRIG1, PTK6, SCAF1, PDHA1, RAB39A, HHAT, GPR183, TMOD4, FBN2, MMP13, RGS9BP, UNC5A, RPL23, SNAPC4, SERPINF2, AGMO, SAMSN1, CHDH, TTC7A, SMARCD3, HHIP, TRPT1, RNF216, ITPRIPL2, AKAP5, BNC2, SPOCK3, DYRK1B, TBX18, GUCY1B1, SREBF2, NOS2, VDR, PACC1, WDR76, TMEM158, FRS3, SLC12A1, CFAP74, SLC38A7, MAST3, FAM151A, TXNRD3, IFT54, GALR1, TTLL7, PRMT6, DNAI4, MARCKS, MAGOHB, FABP9, CDCA3, JAKMIP3, LTBP2, RASA2, ITM2A, KLRK1, ELN, BICRA, DEAF1, MPPE1, COL18A1, EXOC3L4, ACBD4, FAM20A, RUNX1T1, SPRED2, SEC61G, C18orf21, GPX8, P2RY10, RCVRN, RPS19, KCNQ4, SLC35F6, RPTOR, NPTX1, NAP1L2, EVA1B, NELFA, SLC36A1, AIP, PHLDA1, ARHGAP23, GNAT1, GC, CCT6B, PTP4A2, RHEX, MYPOP, DPYS, TMEM198, VASH1, ZC3H12A, FRAS1, KNTC1, LAMC3, HECTD3, MPV17L, SLC39A4, SETD9, IQCK, ABCA8, LRRC39, KNG1, SERPINA7, TMEM52, FBXL18, MFAP2, XPO1, RAB20, RPL21, COL26A1, VWA2, SLC45A2, SP4, DNASE1L3, TREH, NACC1, CD200, KISS1, CYBA, TRDN, TLDC2, NEU3, DBNL, ZNF8, FAM171A1, ANKRD13C, E2F2, PIP4K2C, DELE1, GATA4, DLGAP5, UCK1, GTF3C1, TNFSF18, CLPTM1, AP5B1, AJAP1, CPM, RYR2, FOXM1, CSPG4, ULK1, SEC14L1, CXCL11, HUNK, PALM, CDH7, TOM1L2, PGM1, TMEM184A, MTERF3, SPHKAP, CFAP77, MAP3K1, MGAM, NR1D1, GPRASP2, ACP4, RPL35A, NR1H4, MELTF, CD80, ZNF646, SLC5A12, PIR, CCDC170, TDRKH, CKAP2, ZHX3, C1QTNF1, RPL39, MASP1, GALNT6, PHETA1, AXDND1, TNFRSF9, BNIP5, MILR1, LRRN3, TCIM, SPTSSB, ENTHD1, RBPJ, AKR1D1, AOC1, CNTFR, CCSER1, RASGRP3, ASPG, TM4SF18, KIAA0513, SFR1, RTL5, OVCH1, CATSPERT, DOCK1, SCN8A, MAP3K9, TMEM178A, CYSLTR1, SCML2, CRISPLD1, MESP2, ACVR2B, MYL1, PLEKHF1, RPS28, PKMYT1, PCDH17, RPL26, SERPINI1, RAD51AP1, ALOX5AP, C6orf52, WDR72, FAM43B, SAPCD2, SLC13A3, PITX2, GPR153, CARD10, GRAMD1B, DST, EFNA5, FGA, FAR2, SNAPC3, ADAMTS9, NR4A3, MTF2, ANKRD11, IQCH, PLEKHG2, ATP2B3, PTGES3, CIB2, IL23R, IL15, EHF, UGT8, HOXA11, GALK1, SIGLEC15, BCO1, SLAMF8, CHST11, ALDH3A1, RASL10B, JCHAIN, RIPK3, SIT1, SBSPON, P2RY12, SERHL2, COL1A1, RPL38, SREBF1, KHK, SLC19A3, TAFA2, VANGL1, PNPLA3, TRIM15, WWOX, PDGFRB, GPR176, LAMA3, MCCD1, ATP5MC2, HTR2C, RELL2, RPS24, RMI2, GSAP, DAPP1, RPS25, RASAL1, SLC22A23, SLC25A37, GALNT14, CASKIN2, KCNIP4, ARMC12, WNT6, ACYP1, LTF, SRGN, HVCN1, HNRNPH1, WNK2, SORBS3, HMX3, CLIC2, FEN1, PYCR1, PRR5L, RAPGEF4, LCP2, ACKR3, PUSL1, SLITRK6, UBALD1, FRMPD3, NOSTRIN, TP53I3, HAPLN4, ST6GALNAC4, F9, BNC1, GVQW3, NTRK2, TPO, KIF11, RPL7, LVRN, ZNF280C, INPP5F, NAALAD2, MYO19, CPN1, TDO2, POU2F1, OAT, CPXM2, MIEF2, FSD2, EVC, SLC20A1, ZC3H8, MT-CO2, CHAF1A, BMX, FRA10AC1, IFI44L, CWF19L2, LMTK2, RGS11, CRYAB, DCLK3, ANLN, NEK2, NACC2, NTMT2, PLEKHH2, ORC4, IVNS1ABP, HLA-DOB, TAF9B, KIF18B, CANT1, ITGB1BP2, PPARGC1B, ZBED4, BSPRY, SPATA1, CRB2, PKD1, CCDC66, RPL19, AFM, QPRT, CARM1, SFRP1, AGAP1, PROB1, SEMA3F, STAC3, MCM3, SEPTIN3, GLRX5, MAP2K3, MNT, TSPAN11, SBF1, CCM2, RPS6KA6, STK25, SLC9B1, RNF152, HEYL, ZNF180, DUSP23, POLE, TIPE1, CRTAC1, NAV1, CYP27B1, KIF14, SORCS2, FOXD2, CENPA, FURIN, FDPS, MTCL2, TOX, A3GALT2, GIMD1, CCDC88C, MLYCD, RHOU, SEMA6B, GPR20, CCN4, PPP1R1B, C5orf34, DCST1, TOP3A, HCN2, ZRANB2, CDO1, RSPH4A, CALCOCO1, SLIT3, ORC1, SCART1, DDR2, DPT, GLDN, STARD6, ATP6V0A1, SULT1C4, TAFA4, GLT8D2, NDST1, MINK1, PCP4, AMER2, C18orf54, CHTF18, CHRNA4, CPZ, PTK2B, SYNDIG1, PDLIM3, CCDC150, TMEM143, MT-ND4L, TTYH3, KIF24, ANKRD12, CCDC73, SLC17A8, SOD3, RASGRP1, CREB3L1, CASKIN1, ATP2C2, TBK1, CDCA5, TCF19, TP63, MTFR2, LRRIQ1, HS3ST6, LETM1, NUDT2, SLC39A5, CPXM1, CSRP2, HIVEP1, EDF1, PIWIL4, ZBTB20, HEPH, FBXO36, UHRF1, SCN7A, ATP1B2, AP1S2, HPN, RAD51C, ADCK1, ZBTB7B, MN1, CDC20, ARHGEF39, CXCL9, COL8A1, ZFTA, TTR, SLC6A2, CENPK, DNAH9, UBE2C, E2F7, AHI1, TEF, KRT15, RGS16, GXYLT2, BRAT1, HFM1, RAB3IL1, DAGLA, INTS15, CD226, NDUFA10, PTPRN, CNDP2, ABCG5, TRPM6, CLEC7A, PLA2G6, PDE6C, OTOG, MCM4, C3orf80, ASIC1, PPP2R2C, PLA2G4A, NSD2, PRELID3A, NIBAN2, PROM1, RPL17-C18orf32, UPK2, DGKG, PBLD, UBTD1, GALNTL6, ACTN3, TRIM13, MCM2, SEZ6, KIF2C, KBTBD11, COQ8A, TMEM238, COL9A3, LIF, VSIG8, ELK4, KCNJ16, CDYL2, CHAF1B, NADK2, CEP128, SH3GL1, FMO2, EHD3, CDCP2, PARP4, ADAMTS12, CTSS, SCEL, ERC2, SLC7A8, MYOZ1, EPHA7, SIRAL2, CERT1, LPO, MFAP5, LRP11, A4GALT, FOXA1, PKIB, TROAP, CHRD, MAFK, AKR1E2, LRRC7, TRAT1, SNX18, ZSWIM5, PTGS1, IL2RA, SERINC2, SLC68A1, GRIK5, MAST2, SHCBP1, DAB2IP, PTGES2, NDUFAF2, DCX, RNF212B, MEGF8, TMC5, ACSM4, POLQ, ZMAT1, CMKLR1, TBC1D16, TOMM7, TRABD2B, CARMIL3, C19orf12, TAL2, PRKCB, XIRP2, LRRC49, PNP, KCNRG, ACOXL, LRRD1, ZBTB16, SLC10A1, SLC24A5, ASTN1, COL6A1, EXOSC6, AADAT, SLC34A1, VWCE, EPS8L2, EEF1A1, XYLT1, C1RL, SH3PXD2A, TMEM125, ZNF711, CACNA1H, SIPA1, RGS1, EP400, SLC16A1, FAM171B, LYSMD2, NADSYN1, PMP2, ELFN2, SDK1, MCOLN3, RPL37A, KLHL21, PRKCA, EIF3E, MYOT, KCNC2, NT5DC3, TRHDE, COL4A2, OTC, MFAP3L, PTPRS, NRIP3, RPL30, COXFA4L3, SLC9B2, MPP2, WDR81, MTFMT, ATP2A1, LY9, PNPLA2, SEMA6D, PDXP, PIM3, CRIP3, ZNF282, APOH, SRGAP1, GCSAML, PCK2, CRY1, COL28A1, CCDC38, FNDC7, GNAS, ESPL1, MAN1C1, IGFBPL1, PTN, LMTK3, LENG9, SMPDL3B, PRPF39, RERGL, ZNF565, TIMP4, GATD1, ARC, DCDC2B, UROS

Column: 42003_2025_7536_MOESM4_ESM.xlsx-Supplementary_Data_8-Unnamed_2
Genes (913): ATF7IP2, RPL35A, NR3C2, SAMD13, TMPRSS11B, MRPS21, CCDC181, HDAC6, CYP26B1, IFT56, RGS12, SZT2, PEBP4, PGAM1, CCDC152, GAS2L3, ZCRB1, EPSTI1, CRELD2, HACD1, NR1D1, FCER1A, ARMCX1, MN1, RASD1, RBP1, SLC45A4, AOX1, SLIT2, HSD11B1L, KCNMA1, RUNX1T1, GALR1, APLNR, ACKR2, HYOU1, MID1, CALHM2, SSH1, TTBK1, BLTP3A, NREP, DST, FNDC5, RAB11FIP4, SMG1, TMPRSS9, AKR1C1, SLC25A45, NMI, PCYOX1L, RIPPLY1, MEIOB, RFESD, RPS28, FOSL2, SFXN3, IL33, DNASE1L3, ZBTB16, ETV1, FTL, RPLP0, STAG3, RALGPS1, FADS1, LGALS3BP, ZMAT1, SGMS1, PSD3, CRHR2, MCMDC2, KLHDC9, BAG3, LAX1, ARRDC4, COL23A1, SHLD2, RNF125, GPRASP2, CCDC148, ADIG, DENND3, EPB41L3, FAM133A, ATP5MC2, RGMB, CYTH1, C1orf105, ADCYAP1, LRAT, ALPL, NDUFAF6, PDZRN3, TTR, CEP128, CARD10, TCEAL4, FNDC7, DLL3, SPTA1, ELN, PNKP, ZCWPW2, DLG2, SP1, EIF3G, SEMA3C, MEIS1, ARG2, RORA, E2F3, MID1IP1, GAS2, PIP4K2C, TBCA, ANKAR, NFAM1, TLR8, MAN2B2, ZBTB33, ENDOU, DGKK, CHDH, ADAMTS6, AGMO, TTC16, SLIT3, PLEKHF1, TPT1, NLRC5, TIPE1, SLC1A2, LIPN, MYBPC1, TRIM14, LRRC59, TEX30, CFAP43, TACR2, PARP12, ZDBF2, METTL27, CEP112, HPCAL1, SLC43A2, UNC5CL, PRTFDC1, TRAF5, MAP3K2, KLHL10, GPSM2, TSKU, PEG3, TAF4B, ZSCAN20, C3orf18, CSF2RB, USP49, ADAMTS12, TMEM107, MYOT, ZNF518B, TCEA3, MLC1, HNRNPA1, ZC3H12A, TSPYL1, MPP2, JAG2, PLSCR3, CRYAB, TPGS2, FMO2, FGF23, SNX30, ZBTB39, UBE2S, ATXN1, JAKMIP3, SERPINA6, ANGPT1, CTPS1, RELB, SCN9A, GRIN2B, ST3GAL6, TRMU, NEB, PSMG3, MOGAT2, LY6H, ZNF35, UPP2, ZBTB20, ITPR3, ALDH1A1, MGST3, IDH3A, RPL39, UBE2QL1, F13A1, SEMA3F, BICRA, UBN2, CA3, ANPEP, CAPN15, NOSTRIN, ZNF8, PRMT6, P2RY12, MED13, PDE12, SLC17A4, KDM5D, SEC14L1, CEP57L1, FAM149A, BEX1, AGXT, DELE1, YPEL1, DCX, RAD51B, SLC4A1, BHLHE41, HIP1, ANKRD29, SP5, RTRAF, LRRC4C, MOB3B, SLC9A7, HSPA13, NADSYN1, RASL11A, ECHS1, PLXNA4, CHRNA2, DERL3, SNAPC3, IFIT2, OLFM1, KCNRG, LSM11, GCM1, PEAK1, RPL36A-HNRNPH2, FKBP1B, TOMM34, C4orf33, MAP3K6, CERS6, ZNF469, UNC5B, CNN2, SH3PXD2A, MYOZ2, KDM2B, BCL7B, NRIP1, SULT1C4, COL12A1, COX7A2L, MRC2, MR1, MMP8, MAGEH1, MFAP3L, ULK1, WDR76, PTGES3, TOP3A, IQCK, TBL1XR1, ALB, FMO3, STRC, SOD1, RCAN3, SLC19A3, UGDH, RBM3, HERC6, GPR27, NINJ1, DPH2, IL1R2, TP53INP2, TMEM92, JMY, PARP14, SLC5A11, MICAL3, TMEM52, STX5, NTMT2, NOP10, CYP4F8, CFAP100, STX11, UMAD1, MLH1, CEMIP, ADGRV1, EHD4, BACH2, LETM1, TFF2, PPM1K, NEU3, TSTD1, AK1, LTF, SLC51A, CFAP90, CP, NAALADL2, DENND1B, RBIS, GULP1, CDS1, RIOX1, SACS, LPO, SETD9, SLC9B1, CHTF18, KLF15, ZNF365, CNN1, ANK1, RACK1, BEND4, ZNF316, HDAC4, DMBX1, LRRC34, MRTFA, FEM1A, GABRA2, ADAMTS8, DCDC2, HES6, INTS15, TIPE3, SFR1, FRAT1, AK4, INKA2, CCNI, CMTM4, KCNIP3, FETUB, DMP1, POU6F1, SLC16A10, SOCS3, KLHL13, UBL5, MTHFD1L, BEX4, HRH2, ESRRA, SRM, NTAQ1, NFU1, ZBED4, FAM43A, RPS21, KDM6B, LENG9, ISLR, POU2AF3, OSCAR, PPP1R3G, ZNF516, SCN1B, RND2, RORC, MYOZ1, SKA1, HIVEP2, KBTBD11, TTC39C, SYNE4, OTOP3, TMEM9, C5orf34, RIMKLB, SHROOM1, KRTCAP2, SUPT3H, HSD17B2, NEGR1, HIRA, PML, STAT1, RPS23, RAB20, SETBP1, SYCE1, CTDSPL, ANKRD11, HSF4, IDI1, PDE1A, UNC93B1, PAK3, C11orf42, UNC5D, LRRC8B, ABCB8, SORL1, ADAR, GDPD2, PROX1, EPHA1, DPYSL3, SEMA6D, HDHD2, RPS8, MAP6D1, NOL8, SLC38A10, TSPAN33, GADD45B, EPOP, PMEL, MTHFR, DOCK5, FARP2, CDCA2, ZC3H12C, RPL23A, BATF2, RNF222, HMGCS1, NOTCH3, CHL1, TENT5B, SELENOI, NTF3, PURB, FAM81A, FAM222A, CUX2, SCUBE3, GPR137C, RNF152, BIN3, MSS51, MFSD12, SBF1, RHOBTB1, RPS6, PRKCA, ZFY, POU3F4, SLC25A14, CELSR1, TOMM7, TNRC18, TFPI2, ALDH1A2, MPV17, GLUL, RPS27L, RPS27A, TNNT1, NFIB, SLC7A1, ADCK1, POLQ, PCSK5, SCN8A, OPLAH, SRF, PPP2R3A, CKM, ZNF395, XPNPEP2, PTBP2, DOK7, ADORA2B, RPLP1, ADCY7, CPT1C, AGAP2, PFKFB2, SLC4A2, FTH1, SESN3, PLB1, AS3MT, FADS2, NAXD, SERPINA7, THBS3, NUDT2, GAN, NANOS1, ACAT2, KLF4, PDLIM3, ARMC12, MCM3AP, CDH3, DNM3, PER2, AKAP5, FBXL18, LIPG, PLEKHA4, CACNA1H, SERPINA1, RPL26, SMPDL3A, CLEC7A, GFRA2, CMKLR2, DPT, RPS3, CPA1, ARNT2, NR4A3, COX4I1, LANCL3, RPL23, CNKSR2, FAM133B, HIVEP1, TIAM2, SLC15A2, TTPAL, TAT, ALDH1B1, HENMT1, RBM46, TXNRD3, FERMT3, PLLP, FAM89A, IL17B, ZNF630, PIDD1, SNED1, TRIM66, FAM161A, NME5, HOXA1, PIK3C2G, VEGFC, MYOM1, DUSP22, ARID3C, ZCCHC14, SBNO2, IGFBP2, SPEN, MYL2, PTAR1, H2AC6, DENND2D, ADAMTS9, UXT, PLXNA1, PLA2G10, SPTBN2, CFTR, SLC26A2, VEGFD, SLC37A1, NACC1, TOX3, UBXN11, ITIH1, PROB1, KCTD6, NBEAL2, RPL37A, KCNJ16, REELD1, CASZ1, ZNF697, C6orf132, PTPN4, MRPL52, DPP3, SPARCL1, VEGFA, APOOL, ZNF783, PTK2B, REC8, MSMO1, RLBP1, MACROH2A2, TMEM158, UCK1, MEST, TP53INP1, SYNJ2, DOCK1, BCL2L12, STAC2, RPS15A, OR10P1, MYO9B, ZNF81, SNX27, GSE1, MGLL, ATP1B2, CLHC1, EMCN, FKBP5, AP2A1, RPS3A, BHLHA15, RPL10, NAV2, EIF5A2, DHODH, KLRB1, MTFMT, MT-CO2, PIM3, CCT6B, CRELD1, SLC6A20, FAM89B, NOL6, TCAF1, CDO1, CHI3L2, NSD3, TINAG, P2RY2, GFOD1, MAFK, ATP5IF1, GALK1, TMTC2, MND1, RPL38, GP2, ATG16L1, SRGAP3, CBLC, TMEM38A, TMEM47, ELK4, ARL2BP, ZNF565, AAMDC, UBASH3B, XIRP2, NUDT14, KCNQ5, AIG1, WEE1, CARHSP1, SNRPD2, ENOSF1, ZYX, ADO, SC5D, PLPPR1, PPAT, HAL, RNFT2, WDHD1, SLC17A1, MKRN3, SLC45A2, BBOX1, ABCC9, LAMC3, TRIM21, E2F7, RAD9B, MT-CO1, RPL27A, RPS29, MT-ND6, ABCC3, UBA5, LXN, LRTM2, TAF9B, LYPD4, ANGPTL8, RPL10A, BDKRB2, ZNF277, CATSPERB, GLDN, CLCN6, LRCH4, FOXS1, ADPRH, FGF22, TTLL11, PHF19, MANEAL, RDH16, NES, SHD, DAGLA, KLHDC8A, LDHC, SCD, PTPRE, CLNS1A, SEMA6B, ZNF423, OCIAD2, SCLT1, NDST1, TNFRSF21, DIPK2B, PITPNM1, NUP210, PDZRN4, PBLD, OAS2, EPHX1, FHDC1, LIF, CAD, RASL10B, SLC24A4, KCNC4, SLC51B, ZHX3, SLC36A1, ALAS2, TMEM125, GLIS2, GFM2, FFAR4, ITM2A, TMEM205, RRAGD, RAD54L2, IFI6, SCG5, ZC2HC1A, PRDM10, TM4SF4, ARHGEF12, CCND3, RPL34, TBC1D16, MPV17L, MFAP4, PSPH, B3GNT4, ACOT11, ANKRD1, MIP, ZZEF1, MAST2, GALNT2, CLDN14, FAM219A, THNSL2, SELENBP1, CYP26A1, PHGDH, RPL17-C18orf32, YEATS4, EMILIN2, SSPN, H2BC21, EID2, RBMS3, ERG28, TSPYL2, GSDMB, CERT1, SORD, CD163, SLC26A6, PIEZO1, B4GALT5, ALDH18A1, SHROOM2, ALKAL2, HLA-DRA, PLXNB1, SLC25A47, KRT10, NUPR1, SMIM5, ZNFX1, PTP4A2, ITGAM, TRPC4, CMKLR1, BCL9L, PCBP2, RPL32, MAGOHB, TNFAIP1, GPC6, CPSF6, PEBP1, SPAG16, MTCL2, ARHGAP39, SLC16A2, VANGL1, HAVCR2, DCHS2, TOPAZ1, AHI1, ZFTA, CIT, ATP2B3, PLXDC1, NOVA1, GPR176, KITLG, IRF7, RNF170, ZBTB37, PIK3CD, ITGB1BP2, TFPI, POU2F1, PARP4, ORM1, PLCE1, EIF3H, EMP3, GPR160, NOS1AP, ANKRD55, CXCL12, SFRP1, CENPF, HCK, TMEM60, FGG, TOMM40, SLC12A1, GLTPD2, RELT, SDK1, PIR, FXYD1, LIN7A, OIP5, CDYL, LAMA3, FAM184A, TAFA4, NFATC4, COL1A1, TRIM68, RAB3D, IQCB1, WDFY3, ADAMTS2, ATP2A3, TMEM81, MLXIP, PHAF1, CLK1, IL13RA2, SAMHD1, PRSS22, NR2C2, ELOVL6, XRCC3, GRIA4, BRPF3, COPS3, ABCG1, METTL23, PWWP3B, TNFSF13, MAP4K4, GPX8, VWCE, KIF18A, CFAP210, TET3, ST8SIA1, IFIH1, TRIO, PPARGC1B, LRP11, FRS2, ITIH4, RFX3, TGFB3, A4GALT, DNAH9, TAFA1, CYP4V2, SYCP3, PKD1, MIS18A, RANBP3L, EIF3E, ATXN7L3, CGAS, ST3GAL2, PREX1

Column: 42003_2025_7536_MOESM4_ESM.xlsx-Supplementary_table_S10-Unnamed_2
Genes (1441): ARHGAP6, PPP1R3A, NTSR1, CPXM1, SCART1, CPZ, ITGA8, ABCG5, ATF3, FFAR2, CBFA2T3, KRT32, SLC16A6, SYN2, ANKRD12, MMP14, JCAD, RELL1, GLIS2, TNN, HLX, CHRD, ACADSB, TP53I11, ADRA1B, CERCAM, MYL1, B3GNT4, TMEM156, MYOZ2, DENND2B, SPHKAP, HOXD8, FSD2, EHD3, MMP16, ITGA4, WAS, FLRT3, MAPK4, VWF, HOXD3, PHYHD1, TIGIT, C12orf56, ACAN, PTPN18, MADD, CEND1, CD4, PLXND1, GRID1, HS3ST2, CD84, SPON1, CSRP1, SRARP, HAL, MAN2B2, MYL11, LMO2, SCLT1, PPFIA2, DZIP1L, C5, CAVIN3, VWA5A, NME5, SIPA1, ANKRD53, COL26A1, EFCC1, KBTBD11, IL22RA2, GPR68, TMEM132C, ELAVL3, GRIN3A, FLT1, NR1I3, B4GALT5, SERPIND1, DPYSL3, PRR5, COL23A1, CTNND2, HDC, ZNF70, HOXD10, RAC2, SYNPO2L, DLEC1, PLCB2, DIPK2A, COL5A2, SLC2A6, MYLK3, KRTAP24-1, TMEM47, LGALS3BP, TIMD4, ANKAR, PRR7, C3orf80, ITGA11, KRTAP27-1, ARPC1B, SLC38A11, PDGFRL, HSPA12B, MSC, ITGAL, FAM110D, SLC16A8, TECRL, TNNT1, PCDHGA4, PRTG, SESN3, PIERCE2, VSTM4, SYNE3, GALNT10, SMPD3, TSKU, PDE10A, ADAMTS7, CNRIP1, TRAF1, MAMLD1, KLHL24, TPM2, RPS6KA2, FAM184B, ATP1B4, GPR137B, TAL1, C5orf46, SACS, MSR1, SLC6A17, HOXB5, UNC13C, DLX6, PDCD1, SLC36A2, PRDM16, KIFC1, ARHGEF38, SLCO5A1, CD300LB, PDE1C, GCSAML, CRLF1, DLK1, PSD, EMILIN3, CPB2, LHFPL2, CLRN3, HRH2, PSCA, CDX1, MYOZ3, C8A, TMEM215, ABCC9, CTSL, CITED1, WDR93, CCDC78, ARID3C, CMPK2, PLA2G7, SOST, ASB4, SIGLEC1, TYROBP, TRIM14, TMC4, DENND2A, LPCAT1, RHOH, SERPINB1, GATAD2B, PTPRO, FMO5, MFNG, C5orf34, INPP5D, XDH, GPRC5D, MYOZ1, AXIN2, GABRR2, ESR1, SLC5A3, ADAMTS12, NT5E, CD81, CSF2RB, ST3GAL4, ZFYVE28, BBOX1, KLF15, BMP1, KCNJ4, IKZF3, TPPP, ADAM8, LRP2BP, CCN3, CD86, ACVRL1, VSIG4, ANTXR1, MAP4K1, TUBAL3, COL8A1, KCNH7, ZAR1, RAB44, CD8A, GNAS, B3GNT7, IL27, PTPN6, S1PR3, SLC2A12, NAV1, ADCYAP1, CPS1, CLHC1, GPX7, SYTL3, MOGAT2, F3, KIF1A, SPTA1, C1QTNF7, TBXAS1, ZNF541, LRP8, ZNF782, SPOCK2, PURB, PDE9A, DNASE1L3, SOWAHD, RAB31, SNPH, TRAPPC5, KIRREL2, DPPA2, AKNA, DACH1, TDRD5, KCNRG, MIEF2, H2AC20, AHSG, DHRS9, MRGPRF, MYL10, FAM89B, SARM1, PLXDC1, ALOX15B, CEACAM20, RCSD1, FABP1, SEMA5B, SGCA, MFAP2, RASAL3, HERC5, SYDE1, SCUBE1, BCAT1, VIL1, NUDT16L1, CFAP70, ANGPT4, TMEM204, ESRRG, ZFHX4, SDSL, B3GNT9, ZFTA, TLR8, TPPP3, ZSWIM5, F9, NEK5, COL6A1, HPCAL1, LGI4, PPM1J, MYBPC1, VAV1, WFIKKN2, PSMG4, ENPP2, CSMD3, CORO1A, COL13A1, HMGCL, HTR2A, RELT, HPGD, ARHGAP22, ADGRE5, CFAP107, PREX1, ZNF8, NOS2, SH2D3C, ERG, ADAM12, POU6F2, GALNT15, CAMK1, GPR35, LRRC34, HEPACAM2, S100A3, LONRF2, OR51E1, JCHAIN, GFI1, COL6A3, NCF2, VEGFD, STMN2, AKT3, EFEMP2, MMP27, CCDC69, LAMB1, ENPP3, HPD, SLC6A1, CHST15, ESRRB, MYBPC3, PGAM2, LCP1, PSMB9, POU3F3, CHAC1, RAD9B, KBTBD12, CD1E, GLIPR2, PAPPA2, ADAMTS19, BAIAP2L2, HIC1, HOXC11, SAMSN1, STX5, AMBP, BLK, RNF222, GPR20, ZNF783, APBA1, DEAF1, LAPTM5, EPB41L2, FHL1, LNX1, XIRP2, NUDT16, FLNC, FREM1, CD22, RIMKLA, SOSTDC1, IL17RB, STARD8, PHACTR3, OVCH1, KCNIP4, DOCK2, ANKS6, TNFSF12, FOXD3, FBXO41, MRI1, VASN, ESF1, TNFRSF1B, TTC7B, NHSL2, COLEC12, COL6A5, KLHL31, MMP23B, PCSK1N, SOCS1, HSF5, A4GALT, RBM3, P2RY12, RMDN2, JSRP1, VEGFA, LOXHD1, DEGS2, METRNL, ZNF469, HOXA7, GIMAP8, SLC22A4, HIF3A, CKB, NCF4, VSTM1, SCARF2, CDH4, PLCG2, TRIM42, SLC38A4, SLC16A3, TMEM151A, TAFA5, KCNC1, APLN, SEC31B, SLC7A7, LHFPL6, PKDCC, LMOD2, FADS3, SYCP3, TYRP1, DPEP1, ASB16, VWC2L, IHO1, LMOD1, KNG1, BIN1, TRIM68, SERPINF1, HJV, PAQR9, CCRL2, GATA6, PAX9, KCNK9, NID2, MEST, SLC26A4, WFDC1, RRAS, KCNMA1, LPXN, PIRT, RAI2, ENOSF1, EMILIN2, ADCY2, C19orf38, ARHGAP44, HMCN1, AMER2, SYT11, FBLIM1, GPR161, TMEM52, NLRP3, GAB3, A1CF, IL1RAPL2, ARSB, EMX2, LMTK3, KRT4, KRT24, EAF2, FGD2, HTR7, A2ML1, FAM89A, ITGBL1, C1QL3, DZIP3, DAGLA, PLEK, PCP4, SNAI1, CST9L, ZBTB46, FERMT3, ACTG2, PPP1R12C, FCRLA, ISLR, C1QB, PRKAR1B, B3GNT3, EGFL7, LY9, GABBR2, EIF4E1B, CALML5, SLC22A9, RBFOX1, NMRK2, INHBC, NR1I2, SGCD, S1PR4, FN1, XKR4, RECK, LAMC3, GPR27, HLA-DRA, CFAP221, AJAP1, SNX9, LRRC74B, ENTPD1, EMP3, HRH3, SLC25A47, TLR1, SHISAL1, TMPRSS7, TBC1D16, GPR34, MYBPC2, THSD4, TRIM47, ARMH4, MOCS1, GALNT9, CKMT2, CDH12, LGMN, TNC, CNGA3, NT5M, PEPD, HOXD11, PRTN3, RIPOR2, SEPTIN1, PROB1, SLC17A4, F13A1, ZDHHC1, IL4R, TMEM72, DCLK3, MYO1F, KIAA0586, ZNF711, TMEM176A, THSD7B, SLC25A53, GRK3, ADGRG3, STEAP3, ABCB5, SYNPO2, APOB, SLCO4A1, CNGA4, GNAZ, MATN1, ZDHHC8, ALAS2, EDNRA, TEX28, CLMP, CD99L2, SPRY4, SYBU, ENG, SLC17A7, RTN4R, CYP2W1, HMCN2, NAP1L2, CDC42EP2, FOSL1, LVRN, CYTIP, DDIAS, INPP5K, FHOD3, MEI1, PACC1, KIAA0040, KRTAP17-1, TMEM212, CA2, LCK, WASF3, METTL24, SLC22A7, RBM41, SFTPD, CD276, ZHX3, ODC1, TRPV4, TBC1D2B, DLGAP3, IL16, PPP1R16B, CLEC3B, TGFB1I1, FOXP2, RBPMS2, GALNT5, LRP11, KIAA1614, NOX5, SVEP1, SULT1B1, AGT, ABCG8, MOB3C, ADAMTSL2, MYCN, TMEM163, RNF182, PHYHIPL, P2RX6, LRRC10B, SLC16A5, FOXF2, CCND1, OSCAR, BTBD19, STUM, TIFAB, CCR5, RHPN1, EFNA5, GMFG, CHPF, MS4A2, RGS10, ARHGAP30, LPAR4, UPP1, TSPAN2, MLANA, SULT2A1, SIDT1, PTPRB, FCER1A, CCBE1, CDH11, VSTM2B, MEDAG, HPGDS, ROR2, RHOB, RFX2, DGKG, KCNIP3, RASSF2, VCAN, ADRA1A, CCDC172, PATE2, LRRC4C, MATN3, HS3ST3A1, ARRDC2, NYX, MMP8, NCAM1, MRC2, PRDM8, CNTN1, POPDC2, GIMAP4, RGSL1, SRGN, MAN1A1, ANGPTL5, SYCE1, SNX8, CRISPLD2, CFAP45, NYAP2, JMY, ACVR1C, BANK1, CMKLR1, HFE, SLC38A3, CD93, GASK1A, ONECUT1, PXDN, NOVA2, RXRG, FBN2, ENTREP3, DMRTA2, CAVIN1, PRRX2, PRDM7, DNAAF11, KCNMB1, GPNMB, SOBP, MFRP, PRSS56, TBX5, THBS3, IL17D, SCD, CRADD, CHST7, DMGDH, DTX4, TAMALIN, NECAB1, APOH, SCRN1, ZAP70, HCK, HCLS1, NTN1, CACNG7, PLAUR, MMP25, PRR15, P2RY10, SLC9C1, SLC41A2, PKN1, TNFAIP2, CDYL2, S1PR5, WDR49, PLXNA4, LYL1, HOXC12, ALX3, ZNF461, GREM2, ITIH5, FAM133A, PRELP, STK31, TMEM63C, LSP1, C1QA, WFDC5, TMT1B, FRMPD4, CD164L2, TBKBP1, NUP210, CDC42EP5, RASA3, PEBP4, XCR1, EYA2, RASL11B, PPP3CA, JPH1, KCNK13, PLOD3, PRKCB, PLEKHF1, PRMT8, TENT5A, TBX20, MYADM, RASD2, SLC10A4, MASP1, PRR32, PLK4, TPO, RTN4RL2, SLC7A11, ITGA5, CREB3L1, NIM1K, RUNX3, LOXL2, GPRC5B, CD200, DNAH9, PAX1, TCF23, TSPAN32, ITGB6, TMPRSS4, SFMBT2, PPIC, PTPN7, DNM1, HHLA2, SERPINB11, ACSM4, OLFM1, GABRA5, CD37, SSTR3, PTPRCAP, TSPAN11, ATP6V1B1, LRRC46, RAB9B, KCNA3, C17orf67, DRAP1, RGS22, EPB41L3, CD6, GPER1, SLC26A2, IL10RA, COL15A1, F13B, GPR88, NAV3, NAAA, NDST4, TRPM3, LZTS1, ITGAM, CLEC14A, ZDHHC15, PTGFR, ST3GAL1, MAP1A, TMEM200C, CTSS, ADORA2A, PLXNC1, FBLN5, NCR1, ISL2, DUSP1, PON3, PECAM1, NT5C3B, LRRC75A, CCDC146, COLGALT2, ZNF536, RARRES2, CARD10, GRIK5, RGS17, LIMK1, RHEX, COL11A1, EEIG2, TIE1, HVCN1, ITGA7, PIK3CG, GYPC, TLL2, CYBRD1, COL1A1, CSDC2, FAM180A, KCNAB2, PRSS27, ARHGAP9, ST3GAL2, IFFO1, SLC22A16, LECT2, IRF8, KIF21B, TMPRSS11E, CNR2, TMEM266, IKZF1, MYLK2, S100A4, GPR4, ZNF565, ABCD1, SEMA3A, PPP2R2C, SLAMF7, DAAM2, EGFLAM, PPIG, LATS2, NELL1, FLT3, LRRC73, ANKFN1, JAK3, REM1, PVRIG, MXRA8, ADAM7, PDZD4, MYL2, HTRA1, FBLN2, KCND3, CAVIN4, IL23R, TASL, SPI1, VIM, COCH, A2M, AZU1, CFD, CRELD2, SEMA3G, SPINK14, NRXN3, FBN3, LPAR2, FBXW8, FOXD1, OSR2, OTOL1, RPS6KA6, IRF4, PIK3AP1, EFNA2, GPR82, C8orf82, AGMO, FETUB, SLC15A2, ADRA2C, SMYD1, TRAF3IP3, NRK, TCF24, SEMA6B, RADIL, ARAP3, TNNT3, MS4A10, LRRC32, TTC28, NTRK1, SLC15A3, LRRC17, PWWP3B, SHISA9, SPNS3, FAM43A, TGFB3, GRIN2D, EVI2B, HEYL, BATF3, CCDC85B, USP54, SERPING1, PROC, ORC5, DCT, NACC2, PPP1R3G, STAB1, HSF4, EMILIN1, P2RX1, STRA8, FSTL5, LTBP4, SOX18, CFAP161, SUSD5, STK32C, THBS2, FGG, TMEM144, SSH1, NFIB, COL12A1, SASH3, GPRASP2, SYT6, SLC7A2, OTOGL, NFATC4, KRT15, PLPPR5, C3, AR, CP, CD177, ZBTB20, ITGA1, ATP2A1, RGN, HMX1, OLFML2B, DPT, C1QC, NCKAP1L, SERPINA5, BEND6, CNTFR, CARD9, LIFR, CMTM2, KRT78, NAV2, FSTL3, TESPA1, PPP1R12B, ADGRF1, NEB, LPAR1, NFE2, CALHM2, KCNG2, PARVB, CD53, SUPT5H, ZFAND4, SELENBP1, PDYN, CYYR1, SIX2, NID1, FAM78A, NLRC3, PDCL2, P2RY13, CFAP90, TRUB1, SLC51B, HFM1, PDE1B, GDF11, SLC8A1, EDAR, METTL21C, HPSE2, UMODL1, C1QTNF1, SLC9C2, CNTN2, RXFP2, KAZN, TGFBR3, LYN, RASL12, JADE1, RAB42, SHISAL2B, LYNX1, NOTUM, SOX17, HSPG2, GPSM3, KLHL10, CYP1B1, TCF21, EVA1B, RAB3IL1, GNAI2, CXCR5, MGAT3, PNLIPRP3, VGLL2, FOXP1, KANK2, DYSF, CNN1, CACNA1G, KRT40, PLD4, CLUL1, SLC39A2, MYOT, CTHRC1, AFM, BRD10, CD34, KCNT1, CASS4, NFAM1, JAKMIP3, AIF1, CATSPERG, PKD2, CARD11, HRH1, DOCK10, MYH11, TRPV1, SIT1, TAS2R41, TRDN, PSTPIP1, RUNX1T1, ITK, TEX11, SRL, SLC37A1, DAB2, PI15, ACTN3, LRRCC1, PTGIR, FOXS1, KRTAP16-1, AGAP1, NPDC1, LARGE2, SH2B2, NKAIN2, CWF19L2, PCSK9, NUPR1, SEZ6, TNFSF14, MRPS16, DPEP2, PDIA5, GSDMD, XPNPEP2, COL4A2, PNOC, TEX26, TOX2, CFAP299, ADAMTS2, CCM2L, LPL, ADPRH, LOXL1, KY, CGA, ANKS4B, ALB, MARCHF2, NLRP12, RARRES1, JAM3, ATP1A4, PTGDR2, DHRS7C, PACS2, CYTH3, GATA2, CEBPD, MYBPH, ANXA6, MDGA1, HAND2, THEMIS2, KIRREL3, MAP1S, CYRIA, RBPMS, MMP19, SYT7, EFCAB3, CMYA5, ZNF510, AEBP1, KANK3, SLC12A1, KCTD8, ATP2A3, RASGRP4, PDE2A, ELN, ALKAL2, ARHGEF19, IL2RA, SLAMF9, SEPTIN6, ANTXR2, GRIN3B, NRP1, CCDC88C, TNS1, GALNS, PLEKHO1, CADM3, SLC47A1, LHX6, P2RX2, TRIP10, MFAP4, PTGER4, ERI2, CDH23, VAX2, TPD52L1, SNX20, UBE2D1, POU2F1, PPP1R14A, FUT7, UBASH3A, SCML4, FAM20C, TSPAN4, CCDC181, SLC45A4, LHFPL5, ZNF454, ARMCX1, ELOVL3, WEE2, LRRC38, LINGO1, SLC28A1, MEIS3, SLC16A7, SLC14A1, KCNE3, SLIT3, RSPO1, TSR3, TSPAN18, SHLD1, P2RY8, C8G, AQP4, AGBL4, HIP1, VWA3B, MAN1C1, TMEM132E, NEU2, NT5DC2, NPEPL1, SELL, AADACL4, FMNL1, KRT20, SLC26A7, CACNA1H, SDK1, EN1, FJX1, HPX, TNNI1, PLCL2, SORBS3, LCP2, HS3ST5, ZBBX, RGCC, ABL1, PMP22, WSCD1, SLC24A4, ADGRA1, COL19A1, PDGFRB, SLC12A7, C3orf62, PDZK1, ELAVL2, SLC6A6, PRR36, LRRC19, ROBO2, XK, PEAR1, SIRAL2, PEAK1, TRPM1, APOOL, DUSP26, RYR3, DDR2, CHRM4, FRAT1, DES, ZMAT1, DOK7, SPINK7, COL2A1, HOXD9, DHX58, FCGRT, SMARCD3, PTPRC, CABP7, EPOP, ADAM33, OAF, DSG4, KCNF1, TEX12, SNED1, PFKFB1, AKT1, CSF1R, IRX6, TIMP4, AKR1D1, KCNK12, SOX10, TOX3, DMRT2, EFR3B, COL18A1, IFT25, IL31RA, FOXE1, PTPRJ, B3GAT2, SHOX2, SP5, MAB21L3, ALOX5, ASZ1, CALHM6, ALOXE3, CEBPE, PGM5, TCIM, ACOXL, BIN2, COL5A3, MMP13, NHERF2, RTL5, VSIG8, GUCY1A1, OSR1, HAPLN1, PMEL, NDNF, ADCY3, ZFP92, DENND5A, ADCY1, ARHGAP4, SLC16A10, TOX, C4orf51, ATP8B4, FGA, DTNA, ESAM, AVPR2, TMC3, LAX1, KCNK10, ASB9, DCHS1, L1CAM, CYP11A1, PLA2G2E, GSDMB, MAST2, ZNF365, IFI6, EPHA4, MCAM, MMP28, SOD3, LRRFIP1, PKIG, CD163, UNC5A, CCDC175, CD248, PREX2, TAGLN, RFLNB, LRRC25, HOXC10, NKD1, SP7, TP63, HCN2, ALDH3A1, DDC, LOXL4, TEKT3, FOXF1, EDN3, RGS20, ENDOG, ASS1, LEPR, ACTA2, NFATC2, BRSK2, ST18, TXLNB, SCIMP, FOXRED2, CFTR, GPR85, TSHR, KRT77, FRK, STK32A, JPH4, CYP26B1, GPR153, CD244, SPON2, RSPO4, OLFM2, NETO2, TMPRSS11A, ANGPTL1, RASIP1, LRRC8C, ALOX5AP, PENK, ARC, TTLL9, UROC1, FAM167B, GC, PRKG1, PZP, PLVAP, ADAMTS15, GPR55, PAMR1, FNDC5, GALK1, F2RL2, ZC3H12A, CHST9
